Paper: PMC3204392
Gene lists read by software from the paper's tables and supplementary files (Rummagene). Names were converted to human gene symbols, whatever the organism studied; row order is not kept.

Column: v1.xml-Table_1-Gene
Genes (12): AZIN1, BLNK, CANX, CNBP, EIF3K, FAAP100, HMGN2, HSP90AB1, MYL6, RBM23, RPL23, RPL37

Column: v1.xml-Table_2-Gene
Genes (5): DPP7, EIF2AK2, HLA-DQB2, NDUFC2, PPWD1

Column: v1.xml-Table_3-Protein
Genes (11): AP2A2, ENO1, ENO3, FABP3, HMGB1, NACA, NSF, POLR2B, RPL12, SLC25A17, TUBB4B

Column: v1.xml-Table_4-Gene
Genes (12): CD22, ENO1, FH, GSDME, HMGB1, ITPR3, PTBP3, RAD50, RPL32, SUPT5H, TOR1AIP1, TUBA4A
